Paper: PMC7870993
Source: Rummagene, which extracts columns of genes from supplementary tables. Genes are given as human symbols even where the study used another organism, and not in the table's order.

Column: DataSheet_1.doc-0-Gene_symbol
Caption: of tight junction proteins (occludin, claudins 1-3, zonula occludens 1 [ZO-1]), E-cadherin, FOXJ1 ( **Supplementary Figure 1**)  Click here for additional data file
Genes (22): CD81, SLC25A16, CXCR4, BLNK, CD40LG, ACKR3, BCL2, IL6, MS4A1, RPLP0, FASLG, RAG1, HPRT1, CXCR5, CD27, ICOSLG, IL10, CD40, TGFB1, CCR6, FAS, CD80

Column: DataSheet_1.doc-1-Name
Caption: of tight junction proteins (occludin, claudins 1-3, zonula occludens 1 [ZO-1]), E-cadherin, FOXJ1 ( **Supplementary Figure 1**)  Click here for additional data file
Genes (8): CXCL2, VCAM1, ICAM1, GAPDH, CCL5, CXCL3, CXCL1, FOXJ1

Column: DataSheet_1.doc-3-Unnamed_0
Caption: of tight junction proteins (occludin, claudins 1-3, zonula occludens 1 [ZO-1]), E-cadherin, FOXJ1 ( **Supplementary Figure 1**)  Click here for additional data file
Genes (19): BCL2, MS4A1, TGFB1, CD81, CXCR5, ICOSLG, CD27, FASLG, FAS, IL6, BLNK, CD40, CCR6, CXCR4, IL10, CD80, RAG1, ACKR3, CD40LG
